Paper: PMC7877621
Gene lists read by software from the paper's tables and supplementary files (Rummagene). Names were converted to human gene symbols, whatever the organism studied; row order is not kept.

Column: pone.0246235.s002.xlsx-Reviewer_deviations_Summary-LOW
Caption: to US$ 65 million, and with a median cost of US$ 22 million (see **S1 Data**)  (XLSX)  Click here for additional data file
Genes (6): C2 C3 C4A C5 C6 C7
